Gene lists read by software from the paper's tables and supplementary files (Rummagene). Names were converted to human gene symbols, whatever the organism studied; row order is not kept.

Genes (290): SPAG7, ART3, JKAMP, AMN1, GPC3, ESRP1, OTUD6A, TACC2, ATMIN, EFCAB6, ESCO1, ABHD3, TRPM3, FOLR2, PPP1R16B, GPR17, COLEC11, STAG2, CLDND2, PRSS22, LONRF3, RNF212, LCNL1, BRSK2, CCL18, HERC3, IL18BP, WNT1, FAM184A, EBP, ALAS2, ARGLU1, MALT1, SLC6A5, KISS1, SLC25A15, STEAP1, ZNF560, FTHL17, H1-8, KRTAP5-5, ZNF420, CTSS, PRKAA2, RASSF4, DDX27, COL11A2, SLC35F5, CHST4, WNK3, OR7C1, TERF1, MED22, SEC14L4, IFI16, REEP1, MRAP, TDP2, GPR50, CPLX2, WDR38, ZSCAN1, HCRTR1, C7, SLC23A3, DBF4B, PBX1, RNFT2, GSG1, INTS8, KIAA1958, SLC5A10, ST7L, ALDOB, NPFFR1, SCPEP1, TRPM5, TREX2, AQP8, TRPV5, ACBD5, CCL7, PGR, BPNT1, ACTN3, D2HGDH, RETN, OR1E1, RETSAT, CAMSAP1, POM121L12, TTL, C1QTNF6, LRRC27, ATP2B3, LIAS, SLC15A2, RIGI, AFMID, TTLL9, MUC2, UNC5CL, JAK3, SCT, KRT31, PLSCR1, MYEOV, RPP25, HEXB, PTPN6, ABHD13, NHSL2, RAB37, LRTM1, RABEP1, EPPK1, GRIN2C, MATN3, SYPL1, CYP19A1, VSTM2A, PABPC3, CRYGD, KRTAP6-2, GPR15, PCGF3, FKTN, DLK1, UBR4, SLC2A13, SACK1E, TSLIG1, NCK1, LIG4, MCF2L, TCEANC, PGLYRP2, ANKRD12, CD300A, EFNA1, CGRRF1, DLL1, TTC16, PFDN4, TMEM50B, ST8SIA3, PGC, ABCG5, ITIH1, LARP7, VWA2, SLC30A3, CSMD1, HLA-DOA, CD300E, TEX101, ZFP2, PAX7, OR10G8, VGLL2, ANKRD33, CDH13, WFDC2, ZC3H12D, SAMD13, MLANA, AZI2, MAP3K13, GCNT2, RNF216, WDFY4, SH2D1A, MTMR14, LCE3C, CLDN6, COL4A4, DENND4C, HLA-DQB1, DNASE1L2, SCUBE1, TFR2, DNAH14, PACRGL, OTP, FIBCD1, WNT4, RIPK3, CHIT1, GLDN, KLC2, SLC30A6, SLC14A2, FAM81A, TFAM, TNFRSF4, NOVA2, FTMT, LIPM, HSPA6, SESTD1, BLNK, DTWD1, DISP2, ENHO, KRTAP3-1, TOR1B, CACNA1I, OR7C2, ACTR3, OR5A1, GRHL2, TRIM29, OR10H1, TRAF1, CISD1, CNGB1, ZIC4, APIP, SIGLEC14, TOMM20L, KRTAP5-2, TSPAN15, NDOR1, SLC22A1, UNC13A, SLC38A1, ZNF430, VMAC, KRTAP5-10, COX6B2, IGFL3, CCDC34, ATXN10, KIAA0040, MMP25, TPO, RHOQ, GNG8, MFNG, CMPK2, BRWD1, PKLR, FRS3, NTNG1, GBGT1, KCNV1, RAB27A, MSX2, OTOP2, GAL, HSPB7, LCE1B, ORMDL1, OR51B6, ZCRB1, CLDN16, PPP6R2, KLF15, SLC5A2, PATE1, ACOT12, GABRA3, TTC39A, DBI, LRG1, ECEL1, TNFRSF18, SMCHD1, VPREB3, NIPSNAP3B, TMEM38B, SLC29A4, FFAR2, SNX14, WASF3, CCR1, ATF3, UBE2G2, SLC32A1, TRIM62, COL19A1, ADAM9, NDUFA10, TCFL5, MUSK, PROM2, PLXNA4, PRRG2, DNM3, SHMT1
Column: aging-11-101921-s005.xlsx-GSE59861_3h_GSE55118-X1_sets_GSE55118_old_vs_young; aging-11-101921-s005.xlsx-GSE59861_6h_GSE55118-X1_sets_GSE55118_old_vs_young; aging-11-101921-s005.xlsx-GSE59861_12h_GSE55118-X1_sets_GSE55118_old_vs_young; aging-11-101921-s005.xlsx-GSE59861_24h_GSE55118-X1_sets_GSE55118_old_vs_young
Caption: According to our GO analysis [39] (**Table S5**)

Genes (59): VWA2, OTUD6A, ZNF560, PAX7, LONRF3, PACRGL, ANKRD33, SLC30A3, VPREB3, IL18BP, TFAM, FAM81A, CD300A, OR7C2, CHST4, SLC6A5, WDR38, H1-8, KIAA0040, WNT1, ZC3H12D, ZIC4, KRTAP3-1, PTPN6, PKLR, AQP8, GBGT1, ZSCAN1, SACK1E, FOLR2, WDFY4, DBF4B, MFNG, LRRC27, TTLL9, LCE3C, SLC23A3, GABRA3, PPP6R2, HERC3, APIP, MTMR14, ATP2B3, RETN, CLDN16, SLC32A1, EFNA1, WNT4, PRSS22, SLC14A2, CRYGD, MUSK, ABHD13, MYEOV, JAK3, LCNL1, ST8SIA3, HCRTR1, GNG8
Column: aging-11-101921-s005.xlsx-GSE59861_3h_GSE55118-X2_sets_GSE55118_middle_vs_young_GSE55118_old_vs_young; aging-11-101921-s005.xlsx-GSE59861_6h_GSE55118-X2_sets_GSE55118_middle_vs_young_GSE55118_old_vs_young; aging-11-101921-s005.xlsx-GSE59861_12h_GSE55118-X2_sets_GSE55118_middle_vs_young_GSE55118_old_vs_young; aging-11-101921-s005.xlsx-GSE59861_24h_GSE55118-X2_sets_GSE55118_middle_vs_young_GSE55118_old_vs_young
Caption: According to our GO analysis [39] (**Table S5**)

Genes (6): KLK3, KRTAP10-9, VWA2, SSH1, PKLR, SUSD5
Column: aging-11-101921-s005.xlsx-GSE59861_3h_GSE55118-X2_sets_GSE55118_middle_vs_young_GSE59861_3h_2Gy
Caption: According to our GO analysis [39] (**Table S5**)

Genes (8): ALDOB, ALAS2, KRTAP5-2, KRTAP5-5, PKLR, REEP1, VWA2, ATF3
Column: aging-11-101921-s005.xlsx-GSE59861_3h_GSE55118-X2_sets_GSE55118_old_vs_young_GSE59861_3h_2Gy
Caption: According to our GO analysis [39] (**Table S5**)

Genes (75): ERC1, TNFRSF10B, DDIT4, SESN2, TRIAP1, CFAP251, HMGA2, ZMAT3, RRAGC, PITPNM2, LCA5L, SSH2, PLXNB2, ZRSR2, TOMM40L, SLC25A23, WDR33, UBE3C, ZNF419, RPP38, CHAC1, SPATA19, CPSF6, OSBPL3, HAS3, KLK3, KRT17, NIPAL2, ZNF337, ZNF773, CDCA3, BLOC1S2, E2F7, PCNA, PHLDA1, POU2F2, ZNF875, DDIT3, OR5AU1, PAG1, STOM, ZNF77, SESN1, TRIM4, PPM1D, EDA2R, PSTPIP2, GDF5, SDHA, DDC, SPATA2, ZNF425, EBF3, ARHGEF3, MAN2C1, TNFRSF10D, TMEM217, GDF15, VPS29, RPS27A, TP53INP1, CDKN1A, STC2, TSPAN32, POLH, ACOT8, HSPA14, CLPX, BCL2L1, FRMD4A, PALMD, FAS, MDM2, SUSD5, KCNE4
Column: aging-11-101921-s005.xlsx-GSE59861_6h_EMTAB2086-X1_sets_GSE59861_6h_2Gy; aging-11-101921-s005.xlsx-GSE59861_6h_GSE55118-X1_sets_GSE59861_6h_2Gy
Caption: According to our GO analysis [39] (**Table S5**)

Genes (55): AKT2, ZNF232, ADAM12, ZNF773, STC2, OLFML2B, ZNF275, PCID2, SHC3, SESN2, RAPGEF6, NIT1, IP6K1, HECTD2, TAOK2, SPATA2, MAF, CFAP184, RRAGC, ZNF425, DDIT3, ABLIM1, DNAI1, MTMR3, BCL2L11, DLL1, ZCCHC14, SOX4, TRAF1, BCDIN3D, KCNE4, ZMIZ1, DCP1B, BDKRB2, ZNF785, ZBTB7A, RCOR3, DDIT4, EGFR, PLXNB2, TXLNG, MBP, RIPK4, ISL2, RAD54L2, UBTF, ZNF549, CHAC1, PRDM1, CH25H, ZNF585A, APCDD1, TMEM177, MAVS, NSD1
Column: aging-11-101921-s005.xlsx-GSE59861_6h_EMTAB2086-X1_sets_GSE59861_6h_5cGy; aging-11-101921-s005.xlsx-GSE59861_6h_GSE55118-X1_sets_GSE59861_6h_5cGy
Caption: According to our GO analysis [39] (**Table S5**)

Genes (21): TNFRSF10B, ZMAT3, TMEM217, MDM2, OSBPL3, CFAP251, PSTPIP2, CDKN1A, BCL2L1, GDF15, SESN1, SESN2, EDA2R, FAS, NIPAL2, EBF3, BLOC1S2, TP53INP1, CHAC1, PAG1, TNFRSF10D
Column: aging-11-101921-s005.xlsx-GSE59861_6h_EMTAB2086-X2_sets_EMTAB2086_70_vs_30_GSE59861_6h_2Gy
Caption: According to our GO analysis [39] (**Table S5**)

Genes (5): SHC3, PRDM1, TRAF1, SESN2, CHAC1
Column: aging-11-101921-s005.xlsx-GSE59861_6h_EMTAB2086-X2_sets_EMTAB2086_70_vs_30_GSE59861_6h_5cGy
Caption: According to our GO analysis [39] (**Table S5**)

Genes (26): BCL2L1, ZNF425, POLH, GDF15, POU2F2, PSTPIP2, RRAGC, EDA2R, CFAP251, ZMAT3, MDM2, PAG1, NIPAL2, TMEM217, STC2, FAS, SESN1, TNFRSF10B, CDKN1A, TNFRSF10D, SLC25A23, BLOC1S2, PALMD, TP53INP1, KRT17, OSBPL3
Column: aging-11-101921-s005.xlsx-GSE59861_6h_EMTAB2086-X2_sets_EMTAB2086_80_vs_30_GSE59861_6h_2Gy
Caption: According to our GO analysis [39] (**Table S5**)

Genes (10): DLL1, STC2, ZNF425, RCOR3, PRDM1, ABLIM1, SHC3, RRAGC, TAOK2, ADAM12
Column: aging-11-101921-s005.xlsx-GSE59861_6h_EMTAB2086-X2_sets_EMTAB2086_80_vs_30_GSE59861_6h_5cGy
Caption: According to our GO analysis [39] (**Table S5**)

Genes (11): SPATA2, SESN2, PLXNB2, ZNF773, DDIT4, ZNF425, DDIT3, KCNE4, CHAC1, STC2, RRAGC
Column: aging-11-101921-s005.xlsx-GSE59861_6h_EMTAB2086-X2_sets_GSE59861_6h_2Gy_GSE59861_6h_5cGy; aging-11-101921-s005.xlsx-GSE59861_6h_GSE55118-X2_sets_GSE59861_6h_2Gy_GSE59861_6h_5cGy
Caption: According to our GO analysis [39] (**Table S5**)

Genes (18): PAG1, PSTPIP2, GDF15, MDM2, TNFRSF10D, OSBPL3, FAS, BLOC1S2, NIPAL2, ZMAT3, SESN1, TMEM217, BCL2L1, TP53INP1, TNFRSF10B, EDA2R, CDKN1A, CFAP251
Column: aging-11-101921-s005.xlsx-GSE59861_6h_EMTAB2086-X3_sets_EMTAB2086_70_vs_30_EMTAB2086_80_vs_30_GSE59861_6h_2Gy
Caption: According to our GO analysis [39] (**Table S5**)

Genes (188): RRAGC, BTG2, SHC3, SLC7A8, JRK, OSBPL3, HDHD3, NFX1, RAD52, DNAJC27, PPM1D, OLFML2B, DDB2, NYNRIN, CTHRC1, PELI3, KRT17, EDA2R, N4BP2L1, ABHD6, ZMAT3, GNPDA1, WSB1, CACNA1C, OGT, BCDIN3D, FBXO22, ANKRD34A, ZNF79, PLEKHO2, PRKD2, ATXN7L1, TRIM4, CDKAL1, EGR2, MMP11, PLXNB2, CPSF4, GIGYF2, BBC3, DAB2IP, TP53INP1, TRAF1, APOL6, FBXL19, PEX11B, DVL2, ZNF785, HPS4, DLL1, ZFYVE1, GPNMB, FAM53C, TET3, SNRNP48, TAMALIN, GGA2, ZNF202, DIDO1, APH1B, FAM43A, ABCA1, SVIL, CASKIN2, CREBZF, B3GALT4, FDXR, NIPAL4, FAM117A, LRRC14, EXOSC10, SERAC1, RFX5, ZNF691, USP29, KIAA1217, POLG2, TMEM144, PHLDA3, MBP, DCP1B, ZNF513, SESN2, MDM2, BCL6, MAP3K12, TSC22D3, ZNF425, ATF4, SCIN, PPM1B, HEMK1, ANK1, ZFHX2, ARMC9, STC2, SOX4, TNFRSF10B, TNNT3, MAP4K4, DCLK1, ORAI3, APH1A, MAVS, DDIT3, ZNF773, DDIT4, COPS6, HDLBP, WBP2, MFAP3L, YJU2B, DNAJC6, POU2F2, GDF5, PPP2R5D, ZSCAN30, ZKSCAN3, COQ10A, BCL2L1, CTNS, SESN1, SPP1, CHAC1, GDF15, ZNF552, IRF9, IFFO1, SLC22A15, PSEN1, KIAA0513, TOP2A, CEP68, KCNN2, DOCK3, KCTD7, DHRS3, KLF4, TNRC6C, PPFIBP2, LIMK2, AKNA, ATG14, SERPINF1, SENP8, APCDD1, SIRT4, TFEB, KHNYN, EVC2, CCNG1, MXRA8, ZNF589, SPATA2, MTHFR, UAP1L1, ZNF875, ZNF451, PSTPIP2, ARFIP2, POLH, VEGFA, ARHGEF3, DENND2B, SLC2A11, SFRP2, ARPC3, CDKN1A, ARHGEF2, PTGES, CAMK2G, MAMDC2, KCNE4, VWCE, GGA1, PPP1R10, AKAP1, OXA1L, ZNF232, TMEM177, INHBE, PARD6G, STOM, ENO3, TOMM40L, ANGPTL2, KDSR, ZNF419
Column: aging-11-101921-s005.xlsx-GSE59861_12h_EMTAB2086-X1_sets_GSE59861_12h_2Gy; aging-11-101921-s005.xlsx-GSE59861_12h_GSE55118-X1_sets_GSE59861_12h_2Gy
Caption: According to our GO analysis [39] (**Table S5**)

Genes (169): PAQR8, PPFIBP2, ZBTB44, NDST2, CENPP, TAMALIN, MAVS, BMP2K, ZSCAN21, YPEL2, KIAA0586, GDF5, USP30, SH3BP2, EVC2, DAPK1, KIAA1217, FMNL1, NDE1, TET3, DDIT3, TRIM68, VGLL3, ISL2, SUOX, ZNF671, APOL6, LIMK2, ZNF618, SFRP2, PPM1B, KCNE4, AKAP1, BDKRB2, TPP1, ARHGEF2, POLG2, ZNF638, TAF4, DAB2IP, GDF15, FAM117A, EBF1, ZNF773, ZNF514, PHF21A, BCL11A, SETBP1, ATG14, CKAP2, OLFML2B, HPS4, SPSB2, BDH1, RERE, CTNS, CACNA2D3, SESN2, RRAGC, KIF26B, PRKD2, DNAJC18, ANGPTL2, CDKN1C, MTMR14, IFFO1, CEP68, DDIT4, MAP3K12, RCCD1, CCNG2, TRAF1, ANK1, CPEB1, TMEM177, BBC3, HDAC11, KDM3B, PACSIN2, SOX4, BCL2L11, CLDN23, KCNN2, KALRN, STC2, ATXN7L1, GNPDA1, CHAC1, CPEB3, COQ10A, FRAT1, CRYM, PTGES, TMEM140, NFIX, VDR, FZR1, WWP2, SVIL, CASKIN2, KIAA0513, PALMD, TSC22D3, JRK, ZNF552, ZNF691, ROR2, SLC22A15, IRF2, KIAA1958, SMYD4, SSH2, BCORL1, KCTD7, ZNF232, NAGS, AKNA, ABCA1, ZNF425, TIGD2, TRIM4, AANAT, ARPC3, IRF2BP2, CLN8, INHBE, TNIK, KLF4, SENP8, VEGFA, PITPNM2, NIT1, ZNF599, ARMC9, ZNF589, ZNF419, TMT1A, MKNK2, FBXO39, CNP, LYSMD4, CELF2, MMAB, IP6K1, PLXNB2, PXK, MTHFR, FANCF, CORO2A, NFATC4, DCLK1, CLK2, EGR2, BCDIN3D, OGT, ZFYVE1, ORAI3, ZNF774, DOCK3, RUNX2, ZNF451, CTDSPL, PEX11B, PPP1R10, TNRC6C, MRGPRF, APCDD1, NIPAL4, DCP1B
Column: aging-11-101921-s005.xlsx-GSE59861_12h_EMTAB2086-X1_sets_GSE59861_12h_5cGy; aging-11-101921-s005.xlsx-GSE59861_12h_GSE55118-X1_sets_GSE59861_12h_5cGy
Caption: According to our GO analysis [39] (**Table S5**)

Genes (28): CTHRC1, SESN1, MAMDC2, GDF15, MDM2, KCNN2, ZMAT3, LIMK2, CHAC1, BCL2L1, ZFHX2, PPFIBP2, FAM43A, EDA2R, OSBPL3, SHC3, DNAJC6, SESN2, CDKN1A, SVIL, PHLDA3, PSTPIP2, TP53INP1, EGR2, BTG2, TNFRSF10B, TFEB, TRAF1
Column: aging-11-101921-s005.xlsx-GSE59861_12h_EMTAB2086-X2_sets_EMTAB2086_70_vs_30_GSE59861_12h_2Gy
Caption: According to our GO analysis [39] (**Table S5**)

Genes (12): SESN2, KCNN2, PPFIBP2, CLN8, CHAC1, YPEL2, VGLL3, SVIL, GDF15, EGR2, LIMK2, TRAF1
Column: aging-11-101921-s005.xlsx-GSE59861_12h_EMTAB2086-X2_sets_EMTAB2086_70_vs_30_GSE59861_12h_5cGy
Caption: According to our GO analysis [39] (**Table S5**)

Genes (44): CDKN1A, TSC22D3, RRAGC, TP53INP1, ORAI3, EDA2R, POU2F2, SHC3, BCL2L1, KCNN2, CACNA1C, MDM2, SCIN, MAMDC2, KRT17, STC2, TFEB, ZMAT3, ANK1, EGR2, SESN1, FAM43A, POLH, PSTPIP2, GDF15, BTG2, ZFHX2, DCLK1, SLC22A15, DLL1, VWCE, SLC2A11, ZNF425, MFAP3L, SVIL, LIMK2, PPFIBP2, TNFRSF10B, DNAJC6, PHLDA3, APH1B, OSBPL3, WSB1, PARD6G
Column: aging-11-101921-s005.xlsx-GSE59861_12h_EMTAB2086-X2_sets_EMTAB2086_80_vs_30_GSE59861_12h_2Gy
Caption: According to our GO analysis [39] (**Table S5**)

Genes (22): SVIL, SLC22A15, EGR2, KCNN2, CLN8, DCLK1, GDF15, CELF2, ANK1, RRAGC, LIMK2, VGLL3, ORAI3, PPFIBP2, ZNF425, HDAC11, STC2, KIF26B, YPEL2, PALMD, CACNA2D3, TSC22D3
Column: aging-11-101921-s005.xlsx-GSE59861_12h_EMTAB2086-X2_sets_EMTAB2086_80_vs_30_GSE59861_12h_5cGy
Caption: According to our GO analysis [39] (**Table S5**)

Genes (82): ZNF773, KIAA1217, PEX11B, DCP1B, SLC22A15, BCDIN3D, DDIT4, TAMALIN, ZNF425, PPM1B, MAVS, DDIT3, SESN2, OLFML2B, TNRC6C, GDF5, ARHGEF2, CTNS, ATXN7L1, ABCA1, EVC2, JRK, ANGPTL2, ZNF232, ATG14, CEP68, MAP3K12, DCLK1, AKNA, POLG2, ORAI3, VEGFA, RRAGC, LIMK2, APCDD1, PRKD2, IFFO1, INHBE, KCTD7, STC2, EGR2, ZNF691, ZFYVE1, KCNN2, ARMC9, TRIM4, TSC22D3, SVIL, PPP1R10, PTGES, GDF15, SOX4, KLF4, OGT, COQ10A, HPS4, NIPAL4, CASKIN2, ZNF419, KIAA0513, PLXNB2, TRAF1, FAM117A, PPFIBP2, KCNE4, DOCK3, ZNF451, SENP8, ARPC3, TMEM177, ZNF552, CHAC1, MTHFR, ZNF589, AKAP1, ANK1, TET3, APOL6, BBC3, SFRP2, DAB2IP, GNPDA1
Column: aging-11-101921-s005.xlsx-GSE59861_12h_EMTAB2086-X2_sets_GSE59861_12h_2Gy_GSE59861_12h_5cGy; aging-11-101921-s005.xlsx-GSE59861_12h_GSE55118-X2_sets_GSE59861_12h_2Gy_GSE59861_12h_5cGy
Caption: According to our GO analysis [39] (**Table S5**)

Genes (24): SHC3, TFEB, PPFIBP2, FAM43A, TNFRSF10B, TP53INP1, ZMAT3, PSTPIP2, OSBPL3, BTG2, EGR2, BCL2L1, MAMDC2, ZFHX2, KCNN2, EDA2R, GDF15, MDM2, LIMK2, SVIL, PHLDA3, CDKN1A, DNAJC6, SESN1
Column: aging-11-101921-s005.xlsx-GSE59861_12h_EMTAB2086-X3_sets_EMTAB2086_70_vs_30_EMTAB2086_80_vs_30_GSE59861_12h_2Gy
Caption: According to our GO analysis [39] (**Table S5**)

Genes (9): EGR2, YPEL2, KCNN2, VGLL3, GDF15, SVIL, CLN8, PPFIBP2, LIMK2
Column: aging-11-101921-s005.xlsx-GSE59861_12h_EMTAB2086-X3_sets_EMTAB2086_70_vs_30_EMTAB2086_80_vs_30_GSE59861_12h_5cGy
Caption: According to our GO analysis [39] (**Table S5**)

Genes (9): CHAC1, SESN2, KCNN2, GDF15, TRAF1, SVIL, PPFIBP2, LIMK2, EGR2
Column: aging-11-101921-s005.xlsx-GSE59861_12h_EMTAB2086-X3_sets_EMTAB2086_70_vs_30_GSE59861_12h_2Gy_GSE59861_12h_5cGy
Caption: According to our GO analysis [39] (**Table S5**)

Genes (14): SLC22A15, LIMK2, PPFIBP2, GDF15, TSC22D3, DCLK1, STC2, SVIL, KCNN2, ORAI3, ZNF425, RRAGC, EGR2, ANK1
Column: aging-11-101921-s005.xlsx-GSE59861_12h_EMTAB2086-X3_sets_EMTAB2086_80_vs_30_GSE59861_12h_2Gy_GSE59861_12h_5cGy
Caption: According to our GO analysis [39] (**Table S5**)

Genes (6): EGR2, KCNN2, SVIL, PPFIBP2, LIMK2, GDF15
Column: aging-11-101921-s005.xlsx-GSE59861_12h_EMTAB2086-X4_sets_EMTAB2086_70_vs_30_EMTAB2086_80_vs_30_GSE59861_12h_2Gy_GSE59861_12h_5cGy
Caption: According to our GO analysis [39] (**Table S5**)

Genes (571): VWA5A, ITPR2, EPB41, GIGYF2, NDRG4, LIN7A, CLK2, KIAA1217, ATF4, TTC8, DRAM1, SNAPC3, AKTIP, ARMCX1, BRD10, DDIT4, DBP, TRIM22, EGR2, NOL8, TTC17, RNF144A, TNFRSF10D, SLC2A12, CD59, MCF2L2, RCHY1, SATB1, CD109, SPHKAP, PLSCR4, HDAC11, TUBD1, MSI2, SPECC1, TMT1A, CDC42EP5, HSPBAP1, KBTBD3, TMEM217, MDM2, CTSS, MPDZ, RARA, PUS3, GAL3ST4, CEP57, PTPN13, RSRC2, MEST, NIPAL4, MMP11, REV3L, CTNS, FDXR, ZNF79, SPATA7, GEMIN8, PABIR1, HOXB13, HS1BP3, P4HA3, EDA2R, SLC5A3, DNAJC14, RPL28, MTHFR, PTGS1, HPS4, FBN2, RRAGC, KIF13B, ZSCAN21, RINL, KDSR, PLD1, TNFRSF10B, IGF1R, CLIP3, RPUSD4, MED28, TMEM187, RFX5, TKT, RUNX2, NTN4, NUMA1, PGM2L1, WNT11, SP100, TPP1, PCDHB14, EFNB3, PID1, PPIL6, TSPAN10, EPB41L1, N4BP2L1, E2F5, FIG4, FKTN, ADSS1, KIAA0513, DDIT3, EPHB4, CASP1, ZEB1, RCBTB1, FBXW7, ANGPTL2, MTSS2, NPEPPS, RAB13, KCNS3, BTG2, RHOBTB3, BBS2, ROR2, FAM76A, TP53INP1, ZNF277, SDAD1, CCNG1, FAM117A, DYNC2I1, ISCU, ABHD6, ARL4C, D2HGDH, RBM41, MCCC1, PDZRN3, SAMD12, ARHGAP12, NR2F2, RPS29, SYPL2, PYGL, GM2A, KCTD7, CELF2, KCNH1, PEAR1, NHSL3, TMEM119, POLG2, FMNL2, DHRS3, FAM20A, FNIP1, XPC, DISP1, MAN1C1, ARPC3, FAHD1, KANK2, ZCCHC24, LRRC32, NEU1, NAPEPLD, SWAP70, LYPLAL1, TESK2, TRIL, SALL2, EIF4G3, MORN4, TP53BP1, ZNF227, APCDD1, SH3BP5, ZNF480, WDFY3, FBXL2, LETMD1, DPP4, CTSA, LDB2, CAMLG, CRYM, VAMP4, WBP4, HEXIM2, RNF169, SPP1, ASAH1, ZNF74, HR, FLRT2, THNSL1, SLC16A4, VWCE, SETBP1, ZNF333, CTSK, CHAC1, PIM1, AHNAK2, HCFC1R1, POLR3GL, KIF26B, GCLC, TAMALIN, AQP11, TRIM4, OSBPL3, SVIL, BPTF, CCDC102B, PAPPA, ZNF610, OGT, SERPINF1, PKIG, ADAM10, RMND1, ELP2, IL10RB, VPS13C, TSPAN6, CUL4B, SULF2, PAMR1, MAMDC2, TOMM40L, STK4, AKR1C3, PECR, ARHGEF3, ZFP90, FRY, IFT38, NFIX, DUSP4, OSBPL1A, WDSUB1, TCEAL4, ABCA1, GRAMD4, CAMK2G, TMEM60, ZNF514, ALAD, KIT, BCL2L13, RBP1, PRMT2, MME, ACOT13, DPH5, ARNT, CCDC93, CHD9, ZC3H8, RUNX1T1, ZNF135, SAT1, HIBADH, VPS8, ATP6V1B2, NYNRIN, RAB8B, RASSF4, ZNF345, ZNF211, APOBEC3C, ERMAP, PHLDA3, LYSMD1, TFPI, DNM1, PBX3, PHF3, NFX1, RUFY1, SCIN, SPATA18, ZNF30, RABEP1, ORAI3, EIF1B, LYRM2, ARMC9, POU2F2, STOM, CMBL, EML5, KIAA1671, WIPF1, MASP1, SAT2, FBXO22, PARD6G, ZNF419, DMKN, IQCF1, PTGR2, ZNF33A, KLF15, ZNF585A, RNF213, ITPKB, PIAS1, BBC3, VDR, CPT1C, CH25H, FAM180A, CCDC112, GDF5, SLC38A6, ZFP64, BRI3, MTUS1, VIT, BEX4, IRF2, DAPK1, CYTH1, CCN5, ATG2B, CLCN5, RBMX2, ZNF285, MRPL45, SIRAL1, PELI3, MTHFSD, CNIH3, PPP1R3B, AFF3, RUFY3, ZCCHC7, CERT1, SDCBP, BCDIN3D, ZNF232, FLCN, CES2, CADM1, THOC2, RRAGB, ACSF2, MAP3K12, FAM20C, INPP4B, LYNX1, QPRT, DOCK3, CYFIP2, FBXO25, ZSCAN30, ZMAT3, DNAJC18, TMTC1, PLK2, WBP2, DTNA, ASAP3, F2R, SIK3, MYO1D, PLXNB2, PFKFB2, GASK1B, UBE2L6, RPGRIP1L, OFD1, KCNE3, RCAN2, PTGR1, PPARG, PPP1R3C, ZNF16, NFAT5, AKNA, IRF2BP2, SLC49A4, SERPINB1, SENP8, SLC2A11, SYT11, ARHGAP22, TCEA3, FUCA1, MEIS1, ST3GAL6, NFATC4, RNF214, VMA22, ACP6, SNCA, HIVEP1, BCL2L1, SIRT4, ZNF616, SESN2, ADA, SMARCAL1, ZFYVE1, RSL1D1, SERTAD4, TRIM45, RAB3IL1, DDX17, ZNF197, RAD52, ZNF397, ZNF467, PTGES, PPM1D, ZFYVE26, VPS41, KRT6B, PFKM, MBP, RPAIN, MMP15, BOD1, REL, MRPS25, GNPDA1, B3GALT4, MORC2, MAST3, CDKL3, DYNC1H1, SPG11, MR1, ATG14, TSPAN11, CCL7, KRT17, MAF, WSB1, LITAF, THYN1, MECOM, CACNA2D3, STAT2, TMEM26, ATXN7L1, ANK1, LCORL, TGFBR3, ZNF382, RNF141, ANKDD1A, CEP250, SSPN, TOX, SIPA1L2, MYRIP, ALDH7A1, ZMYM5, ZNF589, COQ10A, SFRP2, AUH, DCP1B, TIGD2, FANCF, B4GALNT4, USP32, ZNF154, ULK2, SMAD2, NNT, PPFIA1, PER3, ZNF549, MAP4K4, SLTM, KIAA1549, SGK1, DCLK1, IGF2BP2, POLR1D, IFFO1, MOXD1, H2BC5, DENND2A, IGDCC4, EVC2, KLHL24, FOXK1, NACAD, C1RL, SHC3, PLEKHA4, GDF15, RCOR3, IFI16, PRSS12, SLC38A4, ZNF552, PHF21A, TMEM144, DDB2, EBF1, ZNF557, ANXA4, SLC7A8, FBXL7, TM2D3, CDKN1C, TRPM7, ELAPOR1, WARS2, ZNF423, CD72, OLFML2B, MRGPRF, VWA2, GLI3, SLC12A8, PHYH, TCEAL7, ITPR1, CDKN1A, PEX11A, STRBP, EPS8L2, BAX, ZRSR2, ZNF425, GOLGB1, ZNF37A, CHD3, EXOC4, PPARGC1A, INHBE, CLCN7, RPS27L, SLC22A15, HMBOX1, ATRX, ZNF451, PBX1, POLH, GDF6, JUP, TBC1D5, GGA2, OPRL1, SOX4, NKIRAS1, ZNF608, BDKRB2, TMEM140, ZNF879, RPL31, CRTAP, LTA4H, APOL3, GPNMB, SESN1, ZBTB44, PTEN, LRRC15, ZNF354B, ACOX1, HTATIP2, ZNF512, ALPK1, LYST, LYRM1, FIBIN, CLN8, OPTN, S100PBP
Column: aging-11-101921-s005.xlsx-GSE59861_24h_EMTAB2086-X1_sets_GSE59861_24h_2Gy; aging-11-101921-s005.xlsx-GSE59861_24h_GSE55118-X1_sets_GSE59861_24h_2Gy
Caption: According to our GO analysis [39] (**Table S5**)

Genes (414): MAST3, IRF2BP2, CARD8, ZNF585A, TM2D3, CAMLG, GLIS2, ZC3H10, EPB41, ZNF232, TAF4, MEGF8, ZCCHC24, RNF169, ROR2, ARMC9, ZNF467, KLF15, AFF3, PTGES, KIAA1217, PARD3, OPRL1, CMBL, ANGEL2, TNNT3, APOL3, NFX1, TIGD2, NFATC4, ROCK1, KCNH1, SH3BP5, RRAGC, DCAF10, ZNF341, CTNS, INHBE, HS1BP3, PRELP, SNCA, DCP1B, ANKDD1A, ZNF785, PMP22, KIF13B, HNF4A, TMEM119, SATB1, MBP, CARD10, ZNF514, SALL2, PELI2, ZCCHC7, WDR48, AKAP1, SECTM1, RFX5, E2F5, PITPNM2, EFNB3, IDUA, ATF4, ZNF169, AMBP, RNF213, CACNA2D3, TESK2, SGK1, SNED1, PLEKHA4, RPL28, HDAC11, ZNF557, OSBPL3, MKNK2, KANK2, DENND2A, NDRG4, APPL1, SYPL2, CELF2, EGR2, WNT11, BPTF, ACSF2, POU6F1, GPRC5B, NHLRC3, LETMD1, ASAP3, BFSP1, SP100, SPTBN1, USP29, CNOT1, BCDIN3D, SENP8, SLC49A4, SULF2, CLCN7, DAPK1, THOC2, GDF15, SCIN, F2RL2, CLN8, KIAA1958, ZFYVE1, MAOA, MRPL34, ZNF512, MSI2, LITAF, SVIL, TFPI, CADM1, SIK2, TSC2, KIF26B, LEF1, KLHDC7B, GDF6, PPM1D, MAMDC2, TAMALIN, ANK1, HMBOX1, TGFBR3, ZFYVE26, EIF1B, ATXN7L1, TRIM56, SOX4, WIPF1, VWA5A, FBXL2, TRIM4, PBX3, ZNF74, ZNF740, BRD7, CTSK, KDM5B, SAP30L, STAT2, IP6K1, GPNMB, SLC2A12, CELSR1, LCORL, MCCC1, NUMA1, VAC14, ABHD6, DHRS3, NR2F2, AKR1C3, TGFB3, LRP4, BMP4, ZNF589, RAB3IL1, RARA, FANCF, ZNF618, TPP1, POLH, SLC22A15, MAP4K4, DMKN, SLC6A6, WNT2, OPTN, ZNF488, PTPRK, FBXL7, SFRP2, DISP1, ZNF775, LRRC15, RUFY1, IRF2, PHF21A, TMT1A, STAC, PPARG, DDX17, NIPAL4, MAPK3, KBTBD3, WARS2, MMP2, CHD3, RCOR3, AHNAK2, AQP11, WDR81, EPHB4, ANGPTL2, ALDH7A1, POLR3GL, ZNF77, SLC2A11, DNM1, IGF1R, ZNF552, PRMT2, MRGPRF, SLC38A4, FAM117A, CEP250, ORAI3, YPEL2, PER3, NEURL2, UBE2L6, TRERF1, CRABP2, FAM76A, ZNF425, TSHZ1, FAM20C, DBP, NTHL1, OR4F15, N4BP2L1, LRRC32, SYT11, PIM1, NUDT7, IGDCC4, ITPR1, PPP1R3B, PRSS12, MORC2, IGF2R, CCN5, DOCK3, PEAR1, ARL4C, ZNF480, ST14, CPE, PYGL, XKR6, SMARCAL1, MGAT3, DDIT4, ABCB4, ANAPC16, HEXIM2, ZNF423, LPCAT2, SLC9A9, IFI16, ARHGEF3, EDA2R, VIT, FAM180A, ZNF2, CCDC8, PDK2, RASSF4, GNPDA1, KHNYN, ZNF333, NEK6, SLC12A8, DPP4, RUNX1T1, TMEM187, KIAA1671, MEST, AKNA, PAQR8, FIBIN, ADA, SOX30, RNF214, RPAIN, CDKN1C, TTC17, CTDSPL, PTGS1, FOXRED2, SERPINF1, C1RL, TMEM140, PIAS1, NNT, LDB2, ATF2, HNRNPD, RALGPS1, SHC3, FZD2, GLI3, MAP3K12, GEM, SETBP1, JUP, ZRSR2, ITPKB, NEU1, POLG2, GFPT2, PPARGC1A, SAT2, ST3GAL6, ART5, NIT1, HBZ, PFKM, KIT, RAB9B, IFT140, NACAD, MTHFR, GAB1, IFT38, TMEM26, TNS3, TACC2, ERMAP, CPT1C, KCTD7, CREBBP, PID1, EBF1, TAF1A, VMA22, CLK2, OLFML2B, PELI3, PAMR1, DYNC1H1, DPY19L3, LAMA1, HEG1, MMP11, ZNF318, MASP1, FAM20A, APCDD1, BBS12, FLCN, PTGR1, MAVS, BDKRB2, RERE, GNS, DCLK1, SESN2, USP30, ZNF236, VAMP4, DNAJC18, KLHL24, ZFP36L1, SERTAD4, SDCBP, PLD1, FMO3, PKIG, SLC31A2, CNIH3, NYNRIN, ABCA1, ANXA4, CA9, HPS4, DDIT3, ZSCAN30, FBN2, CD3E, WDSUB1, S100PBP, NHSL3, BOD1, ZBTB44, VDR, CRTAP, SPSB1, ZMIZ1, ZNF227, RTP4, KCNS3, PDGFRA, NBEAL2, SPECC1, SPATA24, ULK2, GRAMD4, CDA, PPFIA1, GDE1, GLIS1, ZNF451, RBM4B, MXI1, MYF5, PRDM10, CHAC1, NFIX, HSD17B2, KIAA0513, TRIL, ZNF671, FRY, MAN1C1, SYNPO, ZBTB4
Column: aging-11-101921-s005.xlsx-GSE59861_24h_EMTAB2086-X1_sets_GSE59861_24h_5cGy; aging-11-101921-s005.xlsx-GSE59861_24h_GSE55118-X1_sets_GSE59861_24h_5cGy
Caption: According to our GO analysis [39] (**Table S5**)

Genes (61): EPS8L2, ZMAT3, TNFRSF10D, TMEM217, GOLGB1, BAX, SVIL, BTG2, PTPN13, HIVEP1, SLC16A4, EDA2R, KCNH1, BCL2L1, ANXA4, TP53INP1, ELAPOR1, CTSK, OPTN, MR1, FBN2, FRY, NFAT5, CNIH3, PAMR1, TRIM22, CD109, QPRT, PCDHB14, MAMDC2, AHNAK2, CYFIP2, DRAM1, FBXL2, IGDCC4, GDF15, PHLDA3, SESN2, SP100, CHAC1, PPP1R3C, OSBPL3, RPS27L, SHC3, SERTAD4, SGK1, ASAH1, SESN1, SPATA18, SAT1, EGR2, CLN8, SAMD12, ITPR2, MDM2, TNFRSF10B, CDKN1A, CMBL, GDF6, KIT, BBS2
Column: aging-11-101921-s005.xlsx-GSE59861_24h_EMTAB2086-X2_sets_EMTAB2086_70_vs_30_GSE59861_24h_2Gy
Caption: According to our GO analysis [39] (**Table S5**)

Genes (34): OSBPL3, FBXL2, CNIH3, FRY, OPTN, SVIL, CTSK, SLC31A2, CHAC1, LAMA1, KCNH1, AHNAK2, GDF6, EDA2R, SP100, SERTAD4, MMP2, IDUA, GDF15, SESN2, IGDCC4, KIT, PAMR1, SHC3, YPEL2, SGK1, CMBL, EGR2, CLN8, FBN2, ANXA4, IGF2R, MAMDC2, LPCAT2
Column: aging-11-101921-s005.xlsx-GSE59861_24h_EMTAB2086-X2_sets_EMTAB2086_70_vs_30_GSE59861_24h_5cGy
Caption: According to our GO analysis [39] (**Table S5**)

Genes (114): PARD6G, PYGL, SESN1, RRAGC, PPFIA1, SP100, WSB1, SAMD12, PLSCR4, ZNF425, ST3GAL6, CNIH3, CD59, PCDHB14, SLC22A15, CMBL, RPS27L, GASK1B, KIT, TNFRSF10D, IL10RB, SLC2A11, NFAT5, HIVEP1, SERTAD4, CDKL3, CES2, SLC49A4, FRY, SCIN, GDF6, ELAPOR1, TMEM217, DYNC2I1, CAMLG, TMEM187, CERT1, PHLDA3, ACOX1, CLN8, MYO1D, ERMAP, RCOR3, MSI2, TNFRSF10B, PGM2L1, MAMDC2, SATB1, IGF1R, ZNF610, ASAH1, DRAM1, CD109, CDKN1A, KRT17, SPATA18, ISCU, EDA2R, ZMAT3, RNF141, FBN2, LYNX1, AHNAK2, ITPR2, BBS2, SHC3, TCEAL4, PPP1R3C, PAPPA, DCLK1, SLC5A3, JUP, PAMR1, POLH, OPTN, OSBPL3, CYFIP2, FBXL2, MDM2, IGDCC4, FIBIN, SVIL, SAT1, EPS8L2, KCNH1, CLCN5, TSPAN11, PTPN13, OPRL1, PFKFB2, ORAI3, ANXA4, EPB41L1, SNAPC3, KLHL24, SYPL2, ANK1, TRIM22, CACNA2D3, MR1, FUCA1, CELF2, BTG2, KIF26B, TP53INP1, BCL2L1, GOLGB1, POU2F2, SGK1, QPRT, GDF15, EGR2, HDAC11, VWCE
Column: aging-11-101921-s005.xlsx-GSE59861_24h_EMTAB2086-X2_sets_EMTAB2086_80_vs_30_GSE59861_24h_2Gy
Caption: According to our GO analysis [39] (**Table S5**)

Genes (69): OPRL1, KLHL24, CMBL, ZBTB4, CPE, EGR2, IGF2R, OPTN, SLC49A4, AHNAK2, SP100, PAMR1, GDF6, GDF15, SGK1, KIF26B, IGF1R, CACNA2D3, SVIL, IDUA, SLC22A15, JUP, PTPRK, FRY, SLC2A11, MAPK3, LAMA1, HDAC11, HNF4A, SHC3, SCIN, OSBPL3, F2RL2, ANK1, CELF2, MAMDC2, MXI1, SYPL2, SLC6A6, FBN2, TMEM187, ST3GAL6, CNIH3, KIT, IGDCC4, ZNF425, ANXA4, PYGL, KCNH1, GDE1, DCLK1, ERMAP, HSD17B2, POLH, YPEL2, SLC31A2, SATB1, PPFIA1, ORAI3, EDA2R, SERTAD4, FBXL2, FIBIN, RRAGC, CAMLG, CLN8, RCOR3, MSI2, LPCAT2
Column: aging-11-101921-s005.xlsx-GSE59861_24h_EMTAB2086-X2_sets_EMTAB2086_80_vs_30_GSE59861_24h_5cGy
Caption: According to our GO analysis [39] (**Table S5**)

Genes (276): FBXL2, DBP, KIAA1671, KBTBD3, MAP3K12, ZNF425, OPTN, DISP1, ANK1, EBF1, SLC2A12, NFIX, RNF214, ZNF514, RFX5, KLF15, MBP, TTC17, RNF169, AHNAK2, THOC2, KANK2, CHAC1, DCP1B, MMP11, TMT1A, PTGS1, TM2D3, ZCCHC7, NNT, DDX17, IFI16, EPB41, SLC49A4, OLFML2B, CELF2, FRY, CLK2, LRRC15, SALL2, LITAF, FAM20C, ZNF557, MTHFR, INHBE, PTGR1, PIM1, DMKN, DCLK1, ANXA4, ST3GAL6, NIPAL4, SATB1, ERMAP, ABCA1, PBX3, ZNF333, RPAIN, LRRC32, KCNS3, EDA2R, ZBTB44, JUP, MAMDC2, ZCCHC24, NFATC4, OSBPL3, CACNA2D3, CCN5, HPS4, TMEM26, CPT1C, LETMD1, ARL4C, PRSS12, SVIL, KLHL24, RUFY1, IGDCC4, ZNF74, WIPF1, PPP1R3B, BDKRB2, TMEM140, ORAI3, ALDH7A1, POLR3GL, ZNF451, FLCN, TRIL, FANCF, ABHD6, ZNF512, FAM76A, VDR, ZNF589, DOCK3, RPL28, IRF2, TRIM4, APCDD1, GNPDA1, POLG2, EFNB3, SERTAD4, SHC3, DENND2A, EIF1B, TESK2, N4BP2L1, APOL3, AFF3, KCNH1, ULK2, STAT2, SETBP1, DDIT4, AKR1C3, RASSF4, ARMC9, CNIH3, MRGPRF, HDAC11, LDB2, NUMA1, RCOR3, ITPKB, CTSK, RAB3IL1, TAMALIN, CAMLG, KIF13B, GPNMB, CHD3, MEST, DPP4, ANGPTL2, ITPR1, PPFIA1, MORC2, SPECC1, CADM1, CLN8, HMBOX1, SH3BP5, KIAA0513, SLC22A15, PKIG, SYPL2, PER3, SULF2, PLD1, ASAP3, SENP8, RARA, MCCC1, NFX1, CLCN7, ZNF480, KCTD7, ZNF423, NR2F2, ZFYVE1, IRF2BP2, ADA, CRTAP, PRMT2, DNM1, ZRSR2, BPTF, GDF6, TMEM119, ZNF227, ZFYVE26, ACSF2, FIBIN, MSI2, HEXIM2, BOD1, PPARGC1A, TPP1, EPHB4, GDF15, FAM117A, GLI3, RUNX1T1, AQP11, GRAMD4, S100PBP, PLEKHA4, PEAR1, LCORL, VIT, MAP4K4, AKNA, FAM20A, WNT11, ZNF232, POLH, SFRP2, ATXN7L1, NEU1, PID1, CEP250, E2F5, NACAD, OPRL1, SMARCAL1, DAPK1, ZNF585A, IFT38, PPM1D, PTGES, NYNRIN, SERPINF1, SLC12A8, WARS2, SLC38A4, C1RL, SYT11, NHSL3, SAT2, SESN2, SNCA, WDSUB1, HS1BP3, SLC2A11, FBXL7, PAMR1, SCIN, KIAA1217, MAN1C1, ROR2, IGF1R, MAST3, DYNC1H1, NDRG4, VWA5A, TMEM187, TIGD2, RRAGC, FBN2, RNF213, SOX4, CTNS, ZNF467, FAM180A, PFKM, CMBL, ANKDD1A, EGR2, PIAS1, KIF26B, PHF21A, UBE2L6, DDIT3, TFPI, SDCBP, PELI3, ARHGEF3, PPARG, TGFBR3, ATF4, ZSCAN30, ZNF552, DHRS3, VMA22, VAMP4, MASP1, SGK1, SP100, KIT, PYGL, CDKN1C, DNAJC18, BCDIN3D
Column: aging-11-101921-s005.xlsx-GSE59861_24h_EMTAB2086-X2_sets_GSE59861_24h_2Gy_GSE59861_24h_5cGy; aging-11-101921-s005.xlsx-GSE59861_24h_GSE55118-X2_sets_GSE59861_24h_2Gy_GSE59861_24h_5cGy
Caption: According to our GO analysis [39] (**Table S5**)

Genes (56): MAMDC2, TRIM22, PCDHB14, PTPN13, GOLGB1, NFAT5, RPS27L, DRAM1, EDA2R, GDF6, MDM2, BCL2L1, MR1, ZMAT3, EGR2, CLN8, KCNH1, SAMD12, SAT1, SERTAD4, PPP1R3C, ITPR2, TNFRSF10D, EPS8L2, CMBL, SPATA18, BBS2, AHNAK2, FBN2, IGDCC4, TP53INP1, CNIH3, HIVEP1, ANXA4, TMEM217, PHLDA3, GDF15, TNFRSF10B, BTG2, OPTN, CDKN1A, ASAH1, SESN1, ELAPOR1, FRY, KIT, SP100, OSBPL3, PAMR1, SHC3, FBXL2, CYFIP2, SGK1, CD109, SVIL, QPRT
Column: aging-11-101921-s005.xlsx-GSE59861_24h_EMTAB2086-X3_sets_EMTAB2086_70_vs_30_EMTAB2086_80_vs_30_GSE59861_24h_2Gy
Caption: According to our GO analysis [39] (**Table S5**)

Paper: PMC6520014 (part 2 of 5)
